Paper: PMC9150314
Source: Rummagene, which extracts columns of genes from supplementary tables. Genes are given as human symbols even where the study used another organism, and not in the table's order.

Column: 12883_2022_Article_2724.nxml--Gene
Caption: for visualization and the plug-in cytohubba was used to screen hub genes. The top **2**  The Hub genes related to PCDDNAI1DNAAF3CCDC114CCDC65DNAH5RSPH1CCDC39ZMYND10DNAI2DNAAF1ARMC4DRC1FOXJ1HYDINTTC25TEKT1
Genes (16): CCDC39, DNAAF1, DNAAF3, DNAH5, DNAI1, DNAI2, DRC1, DRC2, FOXJ1, HYDIN, ODAD1, ODAD2, ODAD4, RSPH1, TEKT1, ZMYND10
